Paper: PMC8804603
Source: Rummagene, which extracts columns of genes from supplementary tables. Genes are given as human symbols even where the study used another organism, and not in the table's order.

Column: FEB4-12-379-s001.docx-1-Gene_symbol
Caption: The primer list used for validation is presented in the Supplement File (Tables **S1**)  Fig. S1. Flow cytometry cell cycle detection. Fig. S2. Generalization tests of the effect of resveratrol on another wild‐type TP53 breast cancer cell (ZR‐75‐1). Table S1. List of qPCR primers for miRNA. Table S2. List of qPCR primers for mRNA. Table S3. The expression level of some histones from GSE25412. Table S4. The expression level of E2F family from GSE25412  Click here for additional data file
Genes (11): BRCA1, CDK1, CDKN1A, E2F2, FOS, JUN, TNF, TNFRSF21, TNFRSF9, TNFSF10, TP53INP1

Column: FEB4-12-379-s001.docx-2-Gene_symbol
Genes (18): H1-3, H1-4, H1-5, H2AC14, H2AC20, H2AC21, H2AC4, H2BC12, H2BC14, H2BC9, H3C11, H3C12, H3C2, H3C4, H3C7, H3C8, H4C3, H4C4

Column: FEB4-12-379-s001.docx-3-Gene_symbol
Genes (8): E2F1, E2F2, E2F3, E2F4, E2F5, E2F6, E2F7, E2F8
